Paper: PMC10952461
Gene lists read by software from the paper's tables and supplementary files (Rummagene). Names were converted to human gene symbols, whatever the organism studied; row order is not kept.

Column: aem.02152-23-s0001.docx-7-A
Genes (5): C4A C6 C5 C2 C3
